Source: Rummagene, which extracts columns of genes from supplementary tables. Genes are given as human symbols even where the study used another organism, and not in the table's order.

Genes (12): ARL4C DEPP1 DLL4 GAPDH IGFBP3 IRF4 KIF21B KLF2 MYC PFKFB4 S1PR1 ZAP70
Column: elife-10483-supp1.xlsx-Sheet1-Gene
Caption: and used directly for cDNA synthesis and qRT-PCR. Primer sequences can be found in **Supplementary file 1**  Includes qPCR primer sequences and UPL probe numbers for RT-qPCR experiments described in the manuscript.DOI: http://dx.doi.org/10.7554/eLife.10483.018

Genes (17): ASH1L BAZ1A BAZ2B BPTF BRD1 BRD4 BRD7 BRD8 BRD9 BRPF1 BRPF3 BRWD1 CECR2 KAT2A KAT2B SMARCA4 TRIM24
Column: elife-10483-fig1-data1.xlsx-Sheet1-Protein
Caption: the use of Differential Scanning Fluorimetry (DSF) with a panel of 19 purified bromodomains (**Figure 1—source data 1**)  Bromodomain selectivity of CBP/EP300 bromodomain inhibitors.Differential scanning fluorimetry was carried out with the indicated isolated bromodomains at 4–8 μM and the compounds at 20 μM. Shifts in melting temperature (△Tm, °C) and SEM for n = 3 technical replicates are shown.DOI: http://dx.doi.org/10.7554/eLife.10483.004

Paper: PMC4775225
